Paper: PMC12797634
Source: Rummagene, which extracts columns of genes from supplementary tables. Genes are given as human symbols even where the study used another organism, and not in the table's order.

Column: 12864_2025_12400_MOESM2_ESM.pdf-3-CORIN
Genes (6): SELENOW MRPL21 SLURP1 KIF3B HORMAD1 ITIH6

Column: 12864_2025_12400_MOESM2_ESM.pdf-3-ATG12
Genes (6): KPNA2 SPESP1 OTOL1 NONO PANX3 CDC37
